Paper: PMC12631847 (part 4 of 6)
Gene lists read by software from the paper's tables and supplementary files (Rummagene). Names were converted to human gene symbols, whatever the organism studied; row order is not kept.

Column: ADVS-12-e02269-s005.xlsx-Sheet1-Gene_Name
Genes (1507): AARS1 ABCD3 ABCF1 ABCF2 ABCF3 ABI1 ABT1 ACBD3 ACLY ACO1 ACOT7 ACSL3 ACSL4 ACTB ACTC1 ACTG1 ACTL6A ACTN1 ACTN3 ACTR1A ACTR2 ACTR3 ADH5 ADSL AFAP1 AFG3L2 AGK AHCY AHNAK AHNAK2 AHSA1 AIFM1 AIFM2 AIMP1 AIP AKAP11 ALDH3A2 ALDOA ALYREF AMOTL2 ANKHD1 ANLN ANPEP ANXA1 ANXA2 ANXA5 ANXA6 AP1M1 AP2A1 AP2B1 AP2M1 AP3B1 AP3D1 AP3S1 APEX1 APMAP APOOL APP ARCN1 ARF1 ARF4 ARF5 ARF6 ARFGEF1 ARFGEF2 ARGLU1 ARHGAP21 ARHGDIA ARHGEF10 ARHGEF2 ARL1 ARL8A ARPC1A ARPC1B ARPC2 ARPC3 ARPC4-TTLL3 ARPC5 ARPC5L ASF1A ASNS ATAD3A ATAD3B ATG3 ATG7 ATG9A ATIC ATP1A1 ATP2A2 ATP2B1 ATP2B4 ATP5F1A ATP5F1B ATP5F1C ATP5MF-PTCD1 ATP5MG ATP5MK ATP5PO ATP6V1C1 ATP6V1E1 ATXN10 AURKB B4GALT1 BAG2 BANF1 BASP1 BCAR1 BCAR3 BCL10 BDNF BIRC5 BMP1 BNIP3 BOLA2 BPNT2 BRD10 BRD9 BTF3 BTF3L4 BUB3 BUD23 BUD31 BYSL BZW1 BZW2 C11orf98 C19orf53 C1GALT1 C1QBP C1orf174 C1orf35 CACYBP CAD CALCOCO1 CALCOCO2 CALD1 CALM2 CALR CALU CAMK2D CAND1 CANX CAP1 CAPG CAPN2 CAPNS1 CAPRIN1 CAPZA1 CAPZA2 CAPZB CAV1 CAVIN1 CAVIN3 CBR1 CBS CCDC124 CCDC137 CCDC158 CCDC47 CCDC59 CCDC6 CCDC80 CCDC86 CCN1 CCN2 CCT2 CCT3 CCT4 CCT5 CCT6A CCT7 CCT8 CDC37 CDC42 CDC5L CDCA8 CDCP1 CDH2 CDK1 CDK17 CDK5RAP1 CDKN2A CENPB CENPV CEP55 CERS2 CERT1 CFAP20 CFL1 CFL2 CGGBP1 CGN CHCHD3 CHLSN CHMP4B CHMP7 CHORDC1 CISD1 CKAP4 CKAP5 CLIC1 CLIC4 CLPTM1 CLTC CLU CMAS CMPK1 CNDP2 CNOT1 CNP COL5A1 COPA COPB1 COPB2 COPE COPG1 COPS2 COPS5 COPZ1 CORO1B CORO1C CORO2B COTL1 COX15 COX7A2 COXFA4 CPM CPNE1 CPNE3 CPT1A CRIP2 CRK CSE1L CSNK1A1 CSNK1G2 CSNK2A1 CSRP1 CSRP2 CSTA CSTB CTAG1A CTNNA1 CTNNA2 CTNNB1 CTNND1 CTPS1 CTTN CTU1 CUL2 CUL4B CYC1 CYP1B1 CYRIB DAGLB DAP3 DAPK3 DARS1 DAXX DBN1 DBNL DCAF13 DCAF4 DCD DCTN1 DCTN2 DCTN4 DDB1 DDOST DDX1 DDX17 DDX18 DDX21 DDX23 DDX27 DDX28 DDX3X DDX41 DDX47 DDX49 DDX5 DDX55 DDX56 DDX6 DECR1 DEK DEPDC1B DHCR24 DHCR7 DHX35 DHX37 DHX9 DIAPH1 DIMT1 DKK1 DNAAF5 DNAJA1 DNAJA2 DNAJA3 DNAJB1 DNAJB11 DNAJB12 DNAJB4 DNAJB6 DNAJC9 DNM1L DNM2 DNTTIP2 DOCK7 DPM1 DPYSL2 DRG1 DSCAML1 DSG2 DSP DSTN DUSP11 DYNC1H1 DYNC1I2 DYNLL1 DYNLRB1 EBNA1BP2 ECT2 EDIL3 EEA1 EEF1A1 EEF1B2 EEF1E1 EEF1G EEF2 EEFSEC EFHD2 EFTUD2 EGFR EHD1 EHD2 EHD4 EIF1 EIF1AX EIF2A EIF2B1 EIF2S1 EIF2S2 EIF2S3 EIF3B EIF3CL EIF3D EIF3E EIF3G EIF3I EIF4A1 EIF4G1 EIF4G2 EIF4H EIF5 EIF5A EIF5B EIF6 ELOB ELOC ELP1 ELP3 EMD EMG1 ENO1 EPB41 EPB41L2 EPB41L4B EPB41L5 EPG5 EPHA2 EPRS1 ERBIN ERCC3 ERH ERI1 ERLIN1 ERP44 ESYT1 ESYT2 ETF1 EWSR1 EXOC3 EZR FABP5 FADS2 FAF1 FAF2 FAM111B FAM162A FAM32A FAM76B FARP1 FARSA FASN FAU FBL FBXL6 FCF1 FERMT2 FGF2 FGF5 FIP1L1 FKBP1A FKBP4 FKBP8 FLII FLNA FLNB FLNC FLOT1 FLOT2 FMNL2 FMNL3 FRG1 FSCN1 FTH1 FTL FTSJ1 FTSJ3 FUS FXR2 G3BP1 G3BP2 G6PD GABARAPL2 GADD45GIP1 GALNT2 GANAB GAPDH GAR1 GART GBE1 GCLM GCN1 GDF15 GDI1 GDI2 GET3 GFPT1 GFPT2 GJA1 GLO1 GLOD4 GLRX3 GLT8D1 GLYR1 GMPS GNA11 GNAI2 GNAI3 GNAS GNB1 GNB2 GNG12 GNL1 GNL2 GNL3 GNL3L GOLGA2 GOLGB1 GOLM1 GOLPH3 GOLPH3L GPATCH1 GPATCH4 GPATCH8 GPI GPR107 GPX8 GRHPR GRWD1 GSN GSTK1 GSTP1 GTF2B GTF2I GTPBP10 GTPBP4 GTPBP6 GUF1 H1-0 H1-10 H1-2 H1-5 H2AB2 H2AC12 H2AC20 H2AX H2AZ2 H2BC15 H3-3B H3-7 H4C1 HACD3 HADHA HADHB HARS1 HBS1L HDGF HEATR1 HELLS HERC4 HERC5 HINT1 HLA-A HLA-C HLA-G HLTF HM13 HMGA1 HMGA2 HMGB1 HMGB2 HMGB3 HMGCS1 HMGN1 HMMR HNRNPA0 HNRNPA1 HNRNPA2B1 HNRNPA3 HNRNPAB HNRNPC HNRNPD HNRNPDL HNRNPF HNRNPH1 HNRNPK HNRNPM HNRNPR HNRNPU HNRNPUL1 HNRNPUL2 HOOK3 HOXB4 HOXB6 HOXB7 HP1BP3 HPRT1 HPSE HS2ST1 HSD17B11 HSD17B4 HSP90AA1 HSP90AB1 HSP90B1 HSPA1B HSPA4 HSPA5 HSPA6 HSPA9 HSPB1 HSPD1 HSPH1 HUWE1 HYOU1 IARS1 IDE IDH1 IFITM3 IFRD1 IGF2BP1 IGF2BP3 IK IKBKG ILF2 ILF3 ILK IMP3 IMP4 IMPDH2 INA INF2 INTS10 IPO4 IPO5 IPO7 IPO9 IQCB1 IQGAP1 IQGAP3 ISG15 ISOC1 ITGB1 ITPR2 ITPR3 ITPRID2 JAK1 JPH1 KANK2 KARS1 KAT6A KEAP1 KHDRBS1 KIAA1671 KIF14 KIF23 KIF2A KIF2C KIF4A KIF5B KIFC1 KIRREL1 KLC1 KLF4 KPNA2 KPNA3 KPNA4 KPNA6 KPNB1 KRR1 KRT18 LAP3 LARP4 LARS1 LASP1 LBR LDHA LDHB LETM1 LGALS1 LGALS3 LIMA1 LLGL1 LLPH LMNA LMNB1 LMO7 LOXL2 LRPPRC LRRC47 LRRC59 LRRFIP2 LSG1 LTV1 LUC7L2 LUZP1 LYAR LZTS2 MACF1 MACIR MACROH2A1 MAGEA4 MAGED2 MAGT1 MAN1B1 MAN2A1 MAP1LC3A MAP1LC3B MAP2K3 MAP4 MAP7 MAP7D1 MAP7D3 MAPRE1 MARCKS MARK2 MARK3 MAT2A MATN2 MATR3 MAZ MCM3 MCM4 MCM5 MCM7 MDH1 MDH2 MDK MEPCE METTL13 METTL17 MFGE8 MGAT2 MICU1 MICU2 MIF MISP MLF2 MMP14 MOB1B MOGS MORF4L1 MORF4L2 MPG MPHOSPH10 MPRIP MRFAP1 MRM3 MRPL10 MRPL12 MRPL14 MRPL15 MRPL16 MRPL22 MRPL30 MRPL33 MRPL34 MRPL37 MRPL4 MRPL41 MRPL46 MRPL47 MRPL48 MRPL50 MRPL57 MRPL9 MRPS11 MRPS12 MRPS14 MRPS17 MRPS21 MRPS22 MRPS23 MRPS27 MRPS28 MRPS30 MRPS7 MRTO4 MSN MTCH2 MTDH MTFR1 MTHFD1 MTOR MTPAP MVP MX1 MYBBP1A MYH10 MYH14 MYH7B MYH9 MYL12A MYL12B MYL6 MYL6B MYL9 MYO18A MYO1B MYO1C MYO5A MYO6 MYO9B MYOF NAA15 NACA NAMPT NANS NAP1L1 NAP1L4 NAPA NAPG NAT10 NBR1 NCAPD2 NCAPG NCKAP1 NCLN NCOA4 NDUFA10 NDUFA12 NDUFA6 NDUFA9 NDUFB4 NDUFS1 NDUFS2 NDUFS3 NDUFS7 NDUFV1 NF2 NGDN NHP2 NIBAN1 NIBAN2 NIFK NIP7 NKAP NKAPD1 NME1 NNMT NOA1 NOB1 NOC2L NOC3L NOC4L NOL12 NOL6 NOL7 NOLC1 NOM1 NOMO3 NONO NOP14 NOP16 NOP2 NOP53 NOP56 NOP58 NOSIP NPEPPS NPM1 NQO1 NRAS NRG1 NSA2 NSDHL NSFL1C NSUN2 NSUN4 NSUN5 NT5E NTHL1 NTPCR NUCLEOLIN NUDC NUDT21 NUDT5 NUMB NUMBL NUP155 NUP205 NUP43 NUP62 NUP93 NUSAP1 NXF1 OCIAD1 OFD1 OGA OPA1 OPA3 OPTN OSBPL8 OTUB1 OXA1L OXSR1 P4HA1 P4HB PA2G4 PABPC1 PABPC4 PAFAH1B1 PAICS PAK1IP1 PAK2 PARD3 PARK7 PARP1 PARP2 PAWR PBDC1 PBK PCBP1 PCBP2 PCM1 PCMT1 PCMTD1 PDAP1 PDCD2L PDCD4 PDCD5 PDCD6IP PDGFD PDIA3 PDIA4 PDIA6 PDLIM1 PDLIM5 PDLIM7 PDXDC1 PES1 PFAS PFDN2 PFKP PFN1 PFN2 PGAM1 PGAM5 PGD PGK1 PGM1 PGRMC1 PGRMC2 PHB1 PHB2 PHC2 PHF6 PHGDH PIBF1 PIGT PKM PKP2 PKP4 PLAU PLCD3 PLEC PLEKHO1 PLIN3 PLOD1 PLRG1 PLS3 PMVK PNN PNO1 PNPLA6 POLDIP3 POLR1G POLR2E POLR2H POP1 POP4 PPA1 PPFIBP1 PPIA PPIB PPIH PPIL1 PPP1CA PPP1CB PPP1CC PPP1R12A PPP1R13L PPP1R18 PPP1R9A PPP1R9B PPP2CA PPP2R1A PPP2R2A PPP2R5E PPP6R1 PRC1 PRDX1 PRDX2 PRDX4 PRDX5 PRDX6 PREP PRKACA PRKAR1A PRKCI PRKCSH PRKDC PRMT1 PRMT5 PRNP PRP4K PRPF19 PRPF3 PRPF31 PRPF4 PRPF6 PRPF8 PRR11 PRR14 PRRC2C PRSS23 PSAT1 PSIP1 PSMA4 PSMA5 PSMA7 PSMB1 PSMC1 PSMC2 PSMC3 PSMC4 PSMC5 PSMC6 PSMD1 PSMD11 PSMD12 PSMD13 PSMD14 PSMD2 PSMD3 PSMD4 PSMD5 PSMD6 PSMD7 PSME1 PTBP1 PTGES3 PTMS PTPA PTPN11 PTPN23 PUF60 PWP1 PXDN PYGB PYGL QPCTL QSOX1 QSOX2 RAB10 RAB11B RAB13 RAB14 RAB18 RAB1A RAB27B RAB2A RAB31 RAB32 RAB3B RAB3D RAB3GAP2 RAB43 RAB5A RAB5C RAB6A RAB7A RAB8A RAC1 RACGAP1 RACK1 RAD23B RAE1 RAI14 RALA RALY RAN RANBP1 RANBP2 RANGAP1 RAP1B RAP1GDS1 RAP2C RARS1 RARS2 RBBP4 RBFA RBIS RBM14 RBM28 RBM39 RBMX RCC1 RCC2 RCN1 RCN2 RECQL REEP4 RER1 REXO4 RFC1 RFC2 RFC3 RFC4 RFLNA RFTN1 RHEB RHOC RHOG RIOK1 RIOK2 RIOX1 RIOX2 RMDN3 RNH1 RP9 RPA1 RPF2 RPL10 RPL10A RPL11 RPL12 RPL13 RPL13A RPL14 RPL15 RPL17 RPL18 RPL18A RPL19 RPL21 RPL22 RPL23 RPL23A RPL24 RPL26 RPL27 RPL27A RPL28 RPL29 RPL3 RPL30 RPL31 RPL32 RPL34 RPL35 RPL35A RPL36 RPL36AL RPL37A RPL38 RPL4 RPL5 RPL6 RPL7 RPL7A RPL7L1 RPL8 RPL9 RPLP0 RPLP1 RPLP2 RPN1 RPN2 RPS10 RPS11 RPS12 RPS13 RPS14 RPS15 RPS15A RPS16 RPS17 RPS18 RPS19 RPS19BP1 RPS2 RPS20 RPS21 RPS23 RPS24 RPS25 RPS26 RPS27 RPS27A RPS27L RPS28 RPS29 RPS3 RPS3A RPS4X RPS5 RPS6 RPS7 RPS8 RPS9 RPSA RPUSD3 RPUSD4 RRAS RRAS2 RRBP1 RRM1 RRP1 RRP12 RRP36 RRP7A RRP9 RRS1 RSBN1L RSL1D1 RTCB RTRAF RUVBL1 RUVBL2 S100A10 S100A11 S100A6 S100A7 S100A8 S100A9 SAMD1 SAMHD1 SAMM50 SAR1A SART1 SCAMP3 SCD SCO2 SCP2 SCRIB SCRN1 SDAD1 SDF2L1 SDF4 SDHA SEC11A SEC13 SEC16A SEC22B SEC31A SEC61A1 SEC61B SEC63 SELENOH SEPTIN7 SEPTIN9 SERBP1 SERPINE1 SERPINE2 SERPINH1 SETD9 SF3B2 SFN SFPQ SFRP1 SFXN1 SGPL1 SH3BGRL2 SH3BGRL3 SH3GLB1 SIPA1L1 SIPA1L3 SIRT7 SKIC3 SKP1 SLC16A1 SLC16A3 SLC1A5 SLC25A1 SLC25A11 SLC25A12 SLC25A13 SLC25A22 SLC25A24 SLC25A3 SLC25A4 SLC25A5 SLC25A6 SLC2A1 SLC35B2 SLC3A2 SLC4A7 SLC7A5 SLIRP SLIT2 SLIT3 SLK SLX9 SMARCC1 SMARCC2 SMC2 SMC4 SMNDC1 SMTN SNAP23 SND1 SNRNP200 SNRPA1 SNRPB2 SNRPD2 SNRPD3 SNRPN SNU13 SNW1 SNX3 SNX6 SNX8 SON SP3 SPART SPECC1 SPECC1L SPIN1 SPON2 SPOUT1 SPTAN1 SPTBN1 SPTLC1 SQLE SQSTM1 SRC SREK1IP1 SRM SRP14 SRP68 SRP72 SRP9 SRPK1 SRPK2 SRPRA SRPRB SRRM1 SSR1 SSR4 ST13 STAM STAT1 STAT3 STAU1 STEEP1 STIP1 STK3 STMN1 STOML2 STRAP STT3A STT3B STX5 SUGT1 SUN2 SURF4 SVIL SWAP70 SYAP1 SYDE1 SYNCRIP SYNM SYNPO TACC1 TAF10 TAF2 TAF5 TAF6 TAF7 TAF8 TAGLN2 TARS1 TAX1BP1 TBC1D15 TBC1D2 TBC1D22B TBCB TBK1 TBL2 TBL3 TCERG1 TCF25 TCOF1 TCP1 TECR TEDC1 TEX10 TFAM TFB1M TFB2M TFPI TFPI2 TFRC TGFBI TGM2 THBS2 THEM6 THYN1 TIMM21 TIMM44 TIMM50 TIMMDC1 TJP1 TJP2 TKT TLN1 TM9SF1 TM9SF2 TM9SF4 TMA16 TMCC3 TMCO1 TMED10 TMEM126A TMEM33 TMEM43 TMF1 TMOD3 TMPO TMX3 TNC TNIP1 TNPO1 TNRC18 TOE1 TOMM20 TOMM22 TOMM34 TOMM40 TOMM70 TOP1 TOR4A TP53RK TPI1 TPM1 TPM2 TPM3 TPM4 TPRN TPT1 TRAFD1 TRAM1 TRAPPC3 TRIM21 TRIM25 TRIM28 TRIM3 TRIM32 TRIM4 TRIOBP TRIP13 TRIP4 TRMT10C TRMT112 TSPYL1 TSPYL5 TSR1 TSR3 TTN TUBA1A TUBA1B TUBA1C TUBB TUBB2A TUBB3 TUBB4A TUBB4B TUBB6 TUBB8 TUFM TWF1 TWF2 TXLNA TXN TXNDC17 TXNDC5 TXNL1 TYK2 TYMS U2AF2 UACA UAP1 UBA1 UBA5 UBAP2L UBE2C UBE2L3 UBE2M UBE2N UBE3C UBQLN1 UCHL1 UCHL5 UFM1 UGDH UMPS UNC45A UPF2 UPF3B UQCRC2 UQCRH UQCRQ USP14 USP16 USP5 UTP11 UTP14A UTP15 UTP18 UTP23 UTP3 UTRN VAPA VARS1 VAT1 VBP1 VCL VCP VDAC1 VDAC2 VIM VPS28 VPS35 VPS4A VTA1 WARS1 WBP11 WDR1 WDR13 WDR46 WDR77 WDR83 WNT5B XPO1 XPO7 XPOT XRCC5 XRCC6 XRN2 YARS1 YBX1 YBX3 YIF1B YKT6 YME1L1 YWHAB YWHAE YWHAG YWHAH YWHAQ YWHAZ YY1 ZBTB10 ZC3H15 ZC3H6 ZC3HAV1 ZCCHC17 ZCCHC4 ZFP91 ZNF207 ZNF593 ZNF622 ZNF787 ZNHIT6 ZNRD2

Column: ADVS-12-e02269-s006.xlsx-1_Significant_22B_vs_EV-Gene_Name
Genes (360): AARS1 ABCD3 ACLY ACOT7 ACSL3 ACTR1A ADH5 AFG3L2 AIFM1 ALDH3A2 ALDOA ANXA1 ANXA5 ANXA6 ARCN1 ARF1 ARF4 ARF5 ARFGEF1 ARFGEF2 ARHGDIA ARHGEF2 ARL1 ASNS ATIC ATP2A2 ATP2B1 ATP5F1A ATP5F1B ATXN10 B4GALT1 BAG2 CACYBP CAD CALCOCO1 CALCOCO2 CALR CALU CAND1 CANX CAP1 CAPN2 CAPNS1 CAVIN3 CBR1 CCT2 CCT3 CCT4 CCT5 CCT6A CCT7 CCT8 CDC42 CDCP1 CDKN2A CHCHD3 CISD1 CKAP4 CLIC1 CLIC4 CMPK1 COPA COPB1 COPB2 COPE COPG1 COTL1 CPNE1 CPT1A CRK CSTB CTNND1 CTPS1 CYC1 DCTN1 DCTN2 DDOST DHCR24 DHCR7 DNAAF5 DNAJA1 DNAJB12 DPYSL2 DYNC1H1 EEF1D EEF1G EEF2 EGFR EHD2 EHD4 EIF3B EIF3E EIF4A1 EIF4G1 EIF5A ELOC EMD ENO1 ERLIN1 ERP44 ESYT1 ETF1 EZR FADS2 FASN FKBP4 FTH1 FTL FUS G6PD GABARAPL2 GANAB GART GDI1 GDI2 GFPT2 GJA1 GLO1 GLOD4 GLT8D1 GPI HACD3 HBS1L HLA-A HLA-C HLA-G HM13 HNRNPAB HNRNPD HNRNPM HNRNPR HNRNPUL1 HP1BP3 HPSE HS2ST1 HSD17B4 HSP90AA1 HSP90AB1 HSP90B1 HSPA4 HSPA5 HSPB1 HSPD1 HSPH1 IARS1 IMMT IMPDH2 IPO4 IPO5 IQGAP3 ISG15 KANK2 KEAP1 KIF5B KPNA3 KPNA4 LASP1 LBR LDHA LDHB LGALS3 LMNA LMNB1 LOXL2 MAN2A1 MAP1LC3A MAP1LC3B MAPRE1 MARS1 MAT2A MDH1 METTL13 MIF MOGS MSN MTCH2 MTHFD1 MX1 MYBBP1A MYL9 MYO9B MYOF NAMPT NAP1L4 NAPA NCOA4 NDUFA9 NDUFS1 NDUFS2 NDUFV1 NIBAN1 NIBAN2 NNMT NOM1 NSDHL NUDC NUP155 OCIAD1 OGA OPTN OXA1L P4HB PAFAH1B1 PAICS PAK2 PBK PCM1 PDCD6IP PDIA3 PDIA4 PDIA6 PDLIM5 PDLIM7 PFKP PFN1 PGAM1 PGD PGK1 PGRMC1 PHGDH PKM PLIN3 PLS3 PPA1 PPIA PPP2CA PPP2R1A PPP2R2A PRDX2 PRDX4 PRDX5 PRDX6 PRKACA PRKAR1A PRKDC PSAT1 PSMC1 PSMC2 PSMC3 PSMC6 PSMD1 PSMD11 PSME1 PTGES3 PWP1 PYGB RAB11B RAB18 RAB1A RAB2A RAB32 RAB5C RAB6A RAB7A RAC1 RANBP1 RANGAP1 RARS1 RBM14 RCN1 RHEB RHOC RHOG RMDN3 RNH1 RPL15 RPN1 RPN2 RRBP1 RRM1 RUVBL1 RUVBL2 S100A11 S100A6 SAMHD1 SAR1A SARS1 SCD SCP2 SDCBP SDF4 SEC61A1 SEC63 SERPINH1 SF3B2 SFN SFPQ SFRP1 SFXN1 SH3GLB1 SLC16A1 SLC16A3 SLC1A5 SLC25A12 SLC25A24 SLC2A1 SLC3A2 SLC7A5 SLIT2 SMC4 SPART SPECC1 SQSTM1 SRPRB SSR1 ST13 STAT1 STIP1 STT3A STT3B SYAP1 TAGLN2 TARS1 TAX1BP1 TBC1D22B TCP1 TECR TFRC TJP2 TKT TLN1 TMEM43 TMF1 TMPO TNIP1 TNPO1 TPI1 TPM4 TPT1 TRAM1 TRIM25 TRIM32 TUBA1A TUBA1B TUBB TUBB2A TUBB3 TXLNA UAP1 UBA1 UBE2L3 UCHL1 UQCRH USP14 USP5 VCL VCP VPS35 WARS1 XPO1 YARS1 YKT6 YME1L1 YWHAB YWHAE YWHAG YWHAH YWHAQ YWHAZ ZC3HAV1

Column: ADVS-12-e02269-s006.xlsx-2_Unique_22B_vs_EV-Gene_Name; ADVS-12-e02269-s006.xlsx-3_Crapome_analysis-Unnamed_2
Genes (108): ACBD3 ADSL AIFM2 AKAP11 AP3B1 APMAP ATP6V1E1 BCL10 BNIP3 C1GALT1 CCDC6 CCDC80 CENPB CERT1 CHMP7 CHORDC1 CLPTM1 CLU COPS2 COPS5 COPZ1 CYP1B1 EEA1 EEFSEC ESYT2 FAF2 FERMT2 FKBP8 GALNT2 GET3 GMPS GOLGB1 GOLM1 GOLPH3L GPR107 HERC4 HOOK3 HYOU1 IFITM3 IKBKG IPO9 MAN1B1 MAP4 MARCKS MMP14 NAA15 NANS NAPG NCAPD2 NOLC1 NUDT5 NUP205 OFD1 OPA1 OTUB1 P4HA1 PDLIM1 PGM1 PGRMC2 PIBF1 PLOD1 PMVK PSMD5 PSMD6 PTPA PTPN11 PTPN23 QSOX2 RAB31 RAB3B RAB3D RAP1GDS1 SAMD1 SAMM50 SCO2 SEC16A SEC31A SH3BGRL3 SLC35B2 SPON2 SQLE SUGT1 SURF4 SYNPO TBC1D15 TBC1D2 TBK1 TFPI TGFBI THBS2 TM9SF1 TMX3 TOMM34 TOMM70 TP53RK TRAFD1 TXNL1 TYMS UBE2C UBE2M UBE3C UCHL5 UGDH WNT5B XPO7 XPOT YIF1B ZNF622

Column: ADVS-12-e02269-s006.xlsx-3_Crapome_analysis-Unnamed_1
Genes (359): AARS1 ABCD3 ACLY ACOT7 ACSL3 ACTR1A ADH5 AFG3L2 AIFM1 ALDH3A2 ALDOA ANXA1 ANXA5 ANXA6 ARCN1 ARF1 ARF4 ARF5 ARFGEF1 ARFGEF2 ARHGDIA ARHGEF2 ARL1 ASNS ATIC ATP1A1 ATP2A2 ATP2B1 ATXN10 B4GALT1 BAG2 CACYBP CAD CALCOCO1 CALCOCO2 CALR CALU CAND1 CANX CAP1 CAPN2 CAPNS1 CAVIN3 CBR1 CCT2 CCT3 CCT4 CCT5 CCT6A CCT7 CCT8 CDC42 CDCP1 CDKN2A CHCHD3 CISD1 CKAP4 CLIC1 CLIC4 CMPK1 COPA COPB1 COPB2 COPE COPG1 COTL1 CPNE1 CPT1A CRK CSTB CTNND1 CTPS1 CYC1 DCTN1 DCTN2 DDOST DHCR24 DHCR7 DNAAF5 DNAJA1 DNAJB12 DPYSL2 DYNC1H1 EEF1D EEF1G EEF2 EGFR EHD2 EHD4 EIF3B EIF3E EIF4A1 EIF4G1 EIF5A ELOC EMD ENO1 ERLIN1 ERP44 ESYT1 ETF1 EZR FADS2 FASN FKBP4 FTH1 FTL FUS G6PD GABARAPL2 GANAB GART GDI1 GDI2 GFPT2 GJA1 GLO1 GLOD4 GLT8D1 GPI HACD3 HBS1L HLA-A HLA-C HLA-G HM13 HNRNPAB HNRNPD HNRNPM HNRNPR HNRNPUL1 HP1BP3 HPSE HS2ST1 HSD17B4 HSP90AA1 HSP90AB1 HSP90B1 HSPA4 HSPA5 HSPB1 HSPD1 HSPH1 IARS1 IMMT IMPDH2 IPO4 IPO5 IQGAP3 ISG15 KANK2 KEAP1 KIF5B KPNA3 KPNA4 LASP1 LBR LDHA LDHB LGALS3 LMNA LMNB1 LOXL2 MAN2A1 MAP1LC3A MAP1LC3B MAPRE1 MARS1 MAT2A MDH1 METTL13 MIF MOGS MSN MTCH2 MTHFD1 MX1 MYBBP1A MYL9 MYO9B MYOF NAMPT NAP1L4 NAPA NCOA4 NDUFA9 NDUFS1 NDUFS2 NDUFV1 NIBAN1 NIBAN2 NNMT NOM1 NSDHL NUDC NUP155 OCIAD1 OGA OPTN OXA1L P4HB PAFAH1B1 PAICS PAK2 PBK PCM1 PDCD6IP PDIA3 PDIA4 PDIA6 PDLIM5 PDLIM7 PFKP PFN1 PGAM1 PGD PGK1 PGRMC1 PHGDH PKM PLIN3 PLS3 PPA1 PPIA PPP2CA PPP2R1A PPP2R2A PRDX2 PRDX4 PRDX5 PRDX6 PRKACA PRKAR1A PRKDC PSAT1 PSMC1 PSMC2 PSMC3 PSMC6 PSMD1 PSMD11 PSME1 PTGES3 PWP1 PYGB RAB11B RAB18 RAB1A RAB2A RAB32 RAB5C RAB6A RAB7A RAC1 RANBP1 RANGAP1 RARS1 RBM14 RCN1 RHEB RHOC RHOG RMDN3 RNH1 RPL15 RPN1 RPN2 RRBP1 RRM1 RUVBL1 RUVBL2 S100A11 S100A6 SAMHD1 SAR1A SARS1 SCD SCP2 SDCBP SDF4 SEC61A1 SEC63 SERPINH1 SF3B2 SFN SFPQ SFRP1 SFXN1 SH3GLB1 SLC16A1 SLC16A3 SLC1A5 SLC25A12 SLC25A24 SLC2A1 SLC3A2 SLC7A5 SLIT2 SMC4 SPART SPECC1 SQSTM1 SRPRB SSR1 ST13 STAT1 STIP1 STT3A STT3B SYAP1 TAGLN2 TARS1 TAX1BP1 TBC1D22B TCP1 TECR TFRC TJP2 TKT TLN1 TMEM43 TMF1 TMPO TNIP1 TNPO1 TPI1 TPM4 TPT1 TRAM1 TRIM25 TRIM32 TUBA1A TUBA1B TUBB TUBB2A TUBB3 TXLNA UAP1 UBA1 UBE2L3 UCHL1 UQCRH USP14 USP5 VCL VCP VPS35 WARS1 XPO1 YARS1 YKT6 YME1L1 YWHAB YWHAE YWHAG YWHAH YWHAQ YWHAZ ZC3HAV1

Column: ADVS-12-e02269-s006.xlsx-3_Crapome_analysis-Unnamed_4
Genes (220): AARS1 ABCD3 ACOT7 ACSL3 ADH5 AFG3L2 ALDH3A2 ANXA1 ANXA5 ANXA6 ARFGEF1 ARFGEF2 ARHGDIA ARHGEF2 ARL1 ASNS ATIC ATP2B1 ATXN10 B4GALT1 CALCOCO1 CALCOCO2 CALU CAPN2 CAPNS1 CAVIN3 CBR1 CDC42 CDCP1 CDKN2A CHCHD3 CISD1 CKAP4 CLIC1 CLIC4 CMPK1 COPB2 COPE COTL1 CPNE1 CPT1A CRK CSTB CTNND1 CYC1 DDOST DHCR24 DHCR7 DNAAF5 DNAJB12 EGFR EHD2 EHD4 ELOC ERLIN1 ERP44 ESYT1 ETF1 FADS2 FTH1 FTL G6PD GABARAPL2 GDI1 GDI2 GFPT2 GJA1 GLO1 GLOD4 GLT8D1 GPI HACD3 HBS1L HLA-A HLA-C HLA-G HM13 HNRNPAB HNRNPD HNRNPM HNRNPR HNRNPUL1 HP1BP3 HPSE HS2ST1 HSD17B4 HSPB1 IMMT IPO4 IQGAP3 ISG15 KANK2 KEAP1 KPNA3 KPNA4 LASP1 LGALS3 LOXL2 MAN2A1 MAP1LC3A MAP1LC3B MAPRE1 MDH1 METTL13 MOGS MTCH2 MX1 MYO9B MYOF NAMPT NAPA NCOA4 NDUFA9 NDUFS1 NDUFS2 NDUFV1 NIBAN1 NIBAN2 NNMT NOM1 NSDHL NUP155 OCIAD1 OGA OPTN OXA1L PAFAH1B1 PAK2 PBK PCM1 PDCD6IP PDIA3 PDIA4 PDLIM5 PDLIM7 PGD PGRMC1 PLIN3 PRDX5 PRKACA PRKAR1A PSAT1 PSME1 PTGES3 PWP1 PYGB RAB11B RAB18 RAB2A RAB32 RAB5C RAB6A RAB7A RAC1 RCN1 RHEB RHOC RHOG RMDN3 RNH1 RRBP1 RRM1 S100A11 S100A6 SAMHD1 SAR1A SARS1 SCD SCP2 SDCBP SDF4 SEC61A1 SEC63 SFRP1 SFXN1 SH3GLB1 SLC16A1 SLC16A3 SLC25A12 SLC25A24 SLC2A1 SLC7A5 SLIT2 SPART SPECC1 SQSTM1 SRPRB SSR1 ST13 STAT1 STT3A STT3B SYAP1 TARS1 TAX1BP1 TBC1D22B TFRC TJP2 TKT TMEM43 TMF1 TNIP1 TNPO1 TPI1 TPT1 TRAM1 TRIM25 TRIM32 TXLNA UAP1 UBE2L3 UCHL1 UQCRH USP14 USP5 VCL VPS35 YARS1 YKT6 YME1L1

Column: ADVS-12-e02269-s006.xlsx-3_Crapome_analysis-Unnamed_5
Genes (102): ACBD3 ADSL AIFM2 AKAP11 AP3B1 APMAP ATP6V1E1 BCL10 BNIP3 C1GALT1 CCDC6 CCDC80 CENPB CERT1 CHMP7 CHORDC1 CLPTM1 CLU COPS2 COPS5 COPZ1 CYP1B1 EEA1 EEFSEC ESYT2 FAF2 FERMT2 FKBP8 GALNT2 GET3 GOLGB1 GOLM1 GOLPH3L GPR107 HERC4 HOOK3 HYOU1 IFITM3 IKBKG IPO9 MAN1B1 MMP14 NAA15 NANS NAPG NCAPD2 NUDT5 NUP205 OFD1 OPA1 OTUB1 P4HA1 PDLIM1 PGM1 PGRMC2 PIBF1 PLOD1 PMVK PSMD5 PSMD6 PTPA PTPN11 PTPN23 QSOX2 RAB31 RAB3B RAB3D RAP1GDS1 SAMD1 SAMM50 SCO2 SEC31A SH3BGRL3 SLC35B2 SPON2 SQLE SURF4 SYNPO TBC1D15 TBC1D2 TBK1 TFPI TGFBI THBS2 TM9SF1 TMX3 TOMM34 TOMM70 TP53RK TRAFD1 TXNL1 TYMS UBE2C UBE2M UBE3C UCHL5 UGDH WNT5B XPO7 XPOT YIF1B ZNF622

Column: ADVS-12-e02269-s006.xlsx-3_Crapome_analysis-Unnamed_6
Genes (323): AARS1 ABCD3 ACBD3 ACOT7 ACSL3 ADH5 ADSL AFG3L2 AIFM2 AKAP11 ALDH3A2 ANXA1 ANXA5 ANXA6 AP3B1 APMAP ARFGEF1 ARFGEF2 ARHGDIA ARHGEF2 ARL1 ASNS ATIC ATP2B1 ATP5F1B ATP6V1E1 ATXN10 B4GALT1 BCL10 BNIP3 C1GALT1 CALCOCO1 CALCOCO2 CALU CAPN2 CAPNS1 CAVIN3 CBR1 CCDC6 CCDC80 CDC42 CDCP1 CDKN2A CENPB CERT1 CHCHD3 CHMP7 CHORDC1 CISD1 CKAP4 CLIC1 CLIC4 CLPTM1 CLU CMPK1 COPB2 COPE COPS2 COPS5 COPZ1 COTL1 CPNE1 CPT1A CRK CSTB CTNND1 CYC1 CYP1B1 DDOST DHCR24 DHCR7 DNAAF5 DNAJB12 EEA1 EEFSEC EGFR EHD2 EHD4 ELOC ERLIN1 ERP44 ESYT1 ESYT2 ETF1 FADS2 FAF2 FERMT2 FKBP8 FTH1 FTL G6PD GABARAPL2 GALNT2 GDI1 GDI2 GET3 GFPT2 GJA1 GLO1 GLOD4 GLT8D1 GOLGB1 GOLM1 GOLPH3L GPI GPR107 HACD3 HBS1L HERC4 HLA-A HLA-C HLA-G HM13 HNRNPAB HNRNPD HNRNPM HNRNPR HNRNPUL1 HOOK3 HP1BP3 HPSE HS2ST1 HSD17B4 HSPB1 HYOU1 IFITM3 IKBKG IMMT IPO4 IPO9 IQGAP3 ISG15 KANK2 KEAP1 KPNA3 KPNA4 LASP1 LGALS3 LOXL2 MAN1B1 MAN2A1 MAP1LC3A MAP1LC3B MAPRE1 MDH1 METTL13 MMP14 MOGS MTCH2 MX1 MYO9B MYOF NAA15 NAMPT NANS NAPA NAPG NCAPD2 NCOA4 NDUFA9 NDUFS1 NDUFS2 NDUFV1 NIBAN1 NIBAN2 NNMT NOM1 NSDHL NUDT5 NUP155 NUP205 OCIAD1 OFD1 OGA OPA1 OPTN OTUB1 OXA1L P4HA1 PAFAH1B1 PAK2 PBK PCM1 PDCD6IP PDIA3 PDIA4 PDLIM1 PDLIM5 PDLIM7 PGD PGM1 PGRMC1 PGRMC2 PIBF1 PLIN3 PLOD1 PMVK PRDX5 PRKACA PRKAR1A PSAT1 PSMD5 PSMD6 PSME1 PTGES3 PTPA PTPN11 PTPN23 PWP1 PYGB QSOX2 RAB11B RAB18 RAB2A RAB31 RAB32 RAB3B RAB3D RAB5C RAB6A RAB7A RAC1 RAP1GDS1 RCN1 RHEB RHOC RHOG RMDN3 RNH1 RRBP1 RRM1 S100A11 S100A6 SAMD1 SAMHD1 SAMM50 SAR1A SARS1 SCD SCO2 SCP2 SDCBP SDF4 SEC31A SEC61A1 SEC63 SFRP1 SFXN1 SH3BGRL3 SH3GLB1 SLC16A1 SLC16A3 SLC25A12 SLC25A24 SLC2A1 SLC35B2 SLC7A5 SLIT2 SPART SPECC1 SPON2 SQLE SQSTM1 SRPRB SSR1 ST13 STAT1 STT3A STT3B SURF4 SYAP1 SYNPO TARS1 TAX1BP1 TBC1D15 TBC1D2 TBC1D22B TBK1 TFPI TFRC TGFBI THBS2 TJP2 TKT TM9SF1 TMEM43 TMF1 TMX3 TNIP1 TNPO1 TOMM34 TOMM70 TP53RK TPI1 TPT1 TRAFD1 TRAM1 TRIM25 TRIM32 TXLNA TXNL1 TYMS UAP1 UBE2C UBE2L3 UBE2M UBE3C UCHL1 UCHL5 UGDH UQCRH USP14 USP5 VCL VPS35 WNT5B XPO7 XPOT YARS1 YIF1B YKT6 YME1L1 ZNF622

Column: ADVS-12-e02269-s006.xlsx-3_Crapome_analysis-Unnamed_14
Genes (53): ACBD3 ADSL ANXA6 ARFGEF1 ARFGEF2 ASNS CBR1 CDCP1 CDKN2A CHCHD3 COPS2 CSTB CTNND1 EEA1 EGFR FADS2 FKBP8 GFPT2 GJA1 HBS1L HLA-A HOOK3 IKBKG KANK2 MAN1B1 NIBAN1 NNMT NUP205 OCIAD1 OGA PDLIM1 PDLIM7 PGRMC1 PGRMC2 PLIN3 PSME1 PTPN11 PTPN23 RAB5C RHOC RHOG SLC25A12 SYNPO TBC1D15 TBC1D2 TJP2 TMF1 TNPO1 TXLNA USP5 VPS35 XPO7 YIF1B

Column: ADVS-12-e02269-s004.xlsx-Sheet1-TBC1D22B_Upper_quintile_vs_TBC1D22B_Lower_quintile_METABRIC_dataset
Genes (824): A2M ACADM ACAT1 ACKR3 ACOT9 ACP1 ACSL4 ACSS1 ACTA2 ACTB ACTG1 ACTG2 ACTR10 ACTR3 ADCY6 ADH1A ADM ADSS2 AGO2 AGRN AIDA AIF1 AKAP8L AKR1B1 AKR1C4 ALDH1A1 ALDOA ALDOB ALOX5AP AMD1 ANG ANGPTL2 ANKRD36B ANXA1 ANXA2 AP1S1 AP1S2 AP3S1 APOD APP AR ARF4 ARFGAP1 ARHGAP39 ARID4B ARL4A ARMCX1 ARMCX6 ARPC3 ARPC4 ASAH1 ASAP1 ATF3 ATP5F1C ATP5PB ATP5PO ATP6V0E1 B2M B3GNT2 BAG6 BMPR1B BORCS7 BRD3 BRK1 BSG BTBD1 BZW1 C12orf75 C1R C1S C3 C4B C5orf46 CACYBP CALD1 CAMSAP3 CARS1 CASP4 CASZ1 CAT CAV1 CAV2 CCDC80 CCL15 CCL2 CCL3 CCL3L3 CCL4 CCL4L2 CCN1 CCN2 CCN5 CCNC CCNDBP1 CCNG1 CCNG2 CCNH CCT7 CCZ1 CD151 CD163 CD36 CD48 CD52 CD55 CD58 CD69 CD9 CDC20 CDH11 CDKN1B CDRT4 CDV3 CEMIP CEP15 CERS4 CERS6 CFD CFH CGRRF1 CH25H CHD8 CHMP5 CHTF18 CIAO2A CIDEC CILP CITED2 CKS1B CLDN11 CLIC4 CLIC6 CLN3 CLPTM1 CMTM1 CNBP CNIH1 CNIH4 CNPY2 CNST CNTN1 COL10A1 COL11A1 COL12A1 COL14A1 COL1A2 COL3A1 COL5A2 COL6A3 COL8A2 COLEC12 COMMD10 COMMD6 COMMD8 COPS4 COPS8 COX7A1 CPA3 CPE CPQ CPVL CREB1 CREG1 CRIM1 CRISPLD2 CRTAP CSRP2 CTHRC1 CTNNB1 CTSG CTSK CTSL CTSO CX3CR1 CXCL12 CXCL14 CXCL8 CXCR4 CYB5A CYBB CYP1B1 D2HGDH DAD1 DBI DCDC1 DCN DCTPP1 DDR1 DDX39B DDX47 DENND10 DENND1B DIO2 DISC1 DKK3 DLC1 DLD DLGAP4 DNAJB6 DPM1 DPP9 DPT DPYD DPYSL2 DPYSL3 DR1 DSE DUSP1 DYNC2LI1 DYRK2 ECM2 ECRG4 EEF1A1 EEF1B2 EEF1G EFEMP1 EGR1 EGR2 EIF1AX EIF1B EIF3M EIF4A1 EIF4E EIF4G2 EIF4H ELOVL5 EMC6 EMP1 EMP3 ENPP2 ENSA ENTPD5 EPDR1 EPSTI1 ESD ETFA EVI2A EVI2B EXOSC10 EZR F13A1 FABP4 FABP5 FAIM FAM162A FAM89A FAP FAR1 FAT1 FBLN1 FBLN2 FBXL6 FBXO32 FCER1A FCER1G FCGR2A FGFR3 FGL2 FHL2 FICD FILIP1L FKBP3 FMO1 FNDC1 FNTA FOLR2 FOS FOSB FRG1 FRZB FSTL1 FTH1 FURIN G3BP2 GABARAPL2 GADD45A GALNT1 GAS1 GASK1B GBP1 GEM GET1 GFOD1 GGH GJA1 GJB2 GLIPR1 GLRX3 GLT8D2 GNA11 GNG10 GNG11 GNG12 GOT2 GPHRA GPNMB GPR137B GPR183 GPR34 GPX7 GPX8 GREM1 GRIA2 GRP GSK3B GSN GYPC H2AC25 H2AC6 H2AX H3-5 HAT1 HBA2 HBB HEBP2 HERPUD1 HIF1A HIKESHI HLA-DPA1 HLA-DQA1 HLA-DRA HM13 HMGB1 HMGN1 HMGN2 HNMT HNRNPA1 HNRNPA1L2 HOOK1 HOPX HOXB2 HPGD HPN HSD17B11 HSD17B6 HSPA8 HTR2B HTRA1 HYOU1 ID2 ID3 IER3IP1 IFI16 IFT122 IGF1 IGFBP6 IGFBP7 IGLL1 ILF3 ILRUN INPPL1 INTS1 ISCA1 ISG15 ISM1 ISY1 ITGB1 ITM2A ITM2B JADE2 JAK1 JAZF1 JCHAIN JUN JUP KDELR3 KIF20A KIFC1 KIFC2 KIT KLF4 KLF6 KLHL20 KLRB1 KMT2C KPNA2 KRT14 KRT17 KRT6B LAMA2 LAMB1 LAMP2 LDHB LEPR LETM1 LGALS1 LGALS3 LGMN LHFPL6 LIPA LMBR1 LMBRD1 LOX LPL LRRC17 LSM3 LTAP1 LUM LXN LY96 LYPLAL1 LYZ MAFB MAMDC2 MAP2K2 MAPK8IP3 MARCHF6 MARCKS MARK2 MATN3 MBD6 MBNL2 MCL1 MCTS1 MCUB ME2 MECP2 METTL5 MFAP4 MFAP5 MGAT2 MGP MGST1 MGST3 MICAL2 MKNK2 MMADHC MMD MMP13 MMP7 MNDA MOB4 MORF4L1 MORF4L2 MRPL2 MRPL20 MRPL33 MRPL39 MRPL45 MRPS28 MRPS35 MS4A6A MSL3 MSMO1 MSR1 MSRB3 MT1X MTCL2 MTPN MX1 MYC MYLK NACA NAT1 NCK1 NDN NDUFS4 NEDD4L NET1 NFAT5 NFE2L2 NFKBIZ NGDN NINJ2 NMD3 NME7 NNMT NPIPB15 NPIPB3 NPTN NTAN1 NUMA1 NUP188 OAT OGDH OGN OMD OPN3 OSBPL8 OSTC OTUB1 PA2G4 PALLD PAPSS1 PARP8 PCDH17 PCDH18 PCNA PDCD10 PDGFB PDGFC PDGFRA PDGFRL PDK4 PFN2 PGAM1 PGAM4 PGK1 PHKA2 PHYH PIGF PIGY PIP PIP5K1A PJA1 PLAC9 PLAU PLAUR PLEKHF2 PLIN2 PLOD2 PLPP1 PLPP3 PLPP4 PLS3 PLSCR4 PLVAP PLXNA3 PLXNB1 PML PMP22 PMPCA PNPLA7 PODN POLR2J2 POLRMT POSTN POU2F1 PPA2 PPCS PPIA PPIAL4A PPIC PPP2CB PPP2R3C PRC1 PRDX3 PRNP PROS1 PRRC2A PRRX1 PSMA1 PSMA6 PSMC1 PSMC4 PSMD10 PSMD6 PSMD7 PSMG1 PTGER4 PTGES3 PTGR1 PTHLH PTMA PTP4A2 PTS PYGO2 RAB26 RAB32 RABL3 RAD9A RARA RARRES1 RARRES2 RASD1 RASEF RBBP4 RBIS RBM4 RBM7 RDH13 RECK RECQL4 RECQL5 REXO2 RGCC RGL2 RGS1 RGS2 RHBDD2 RHEB RIN2 RNASE1 RNASE6 RNF144A RNF145 RNF31 RNFT1 RPL10 RPL10A RPL13A RPL17 RPL18A RPL21 RPL22 RPL23 RPL23A RPL26 RPL36A RPL36AL RPL37A RPL39L RPL7 RPL9 RPLP0 RPLP1 RPS11 RPS12 RPS15A RPS17 RPS21 RPS23 RPS25 RPS26 RPS27A RPS3A RPS5 RPS7 RPSA RRBP1 RTCA RTRAF S100A10 S100A4 S100A9 SAC3D1 SACK1H SAP30 SBDS SCUBE2 SDC4 SDCBP SDHAF3 SDHD SEC11C SEC16A SEC23B SEC24D SELENOP SEMA3C SEMA3F SEPTIN11 SEPTIN7 SERPINE2 SERPINF1 SETBP1 SETD1A SFRP1 SFRP2 SFRP4 SFT2D1 SGCE SGK1 SGSH SH3BGRL SH3GLB2 SHISA2 SKIC2 SLC12A2 SLC25A24 SLC25A5 SLC35D4 SLC66A3 SLCO2B1 SLFN11 SLX4IP SMG7 SNAI2 SNAP23 SNCA SNRPN SNX2 SNX29 SNX3 SNX5 SNX7 SPARCL1 SPATS2L SPCS2 SPDEF SPG21 SPIRE2 SPON1 SPP1 SPRY1 SPRY2 SPTLC1 SRGAP1 SRGN SRP14 SRP9 SRPX SSPN SSR2 STARD13 STAT1 STEAP1 STK36 STOM STX7 STX8 SUCLA2 SUGCT SULF1 SUMO2 SVEP1 SYF2 SYPL1 SYT13 SYTL2 TACC2 TAGLN TAOK1 TAOK2 TAPBP TBC1D22B TBC1D9 TCEA1 TCEAL1 TCIM TCP1 TCTN3 TDG TFF1 TGFBR2 THAP1 THBS1 THBS2 THBS4 THOC3 THOP1 TIMP2 TIMP3 TIPRL TLR7 TM2D1 TM9SF2 TMED10 TMEM119 TMEM126A TMEM126B TMEM14A TMEM14B TMEM14C TMEM167A TMEM45A TMEM94 TMEM98 TNC TNFAIP6 TNK2 TNPO3 TNRC6A TOP2A TPI1 TPM1 TPM3 TPRKB TPSAB1 TPT1 TRA TRAF2 TRAPPC9 TRMT112 TROAP TSC22D1 TSPAN13 TSPAN3 TSPO TTC14 TUBA1A TUBB3 TUBB6 TUSC3 TWSG1 TXNDC5 TXNIP TYROBP UBA1 UBA3 UBB UBE2C UBE2E1 UBE2E3 UBE2G1 UBE2L6 UGGT1 UGP2 UPF1 UQCRC2 VAMP5 VARS2 VBP1 VCAN VIM VKORC1 VPS13C VPS25 VPS26C VPS29 VTCN1 WIPF1 WLS WNK4 WTAP XAB2 YAP1 YBX1 YBX3 YEATS4 YME1L1 YY1 ZBTB40 ZBTB43 ZFAND6 ZFP36 ZFP36L1 ZFP36L2 ZNF148 ZNF493 ZNF641 ZNF76 ZNF827 ZNHIT3
